Paper: PMC10170244
Gene lists read by software from the paper's tables and supplementary files (Rummagene). Names were converted to human gene symbols, whatever the organism studied; row order is not kept.

Column: MCO2-4-e257-s001.docx-1-Gene_ID; MCO2-4-e257-s001.docx-1-Gene_Name
Caption: a cohort of 60 patients who were treated with platinum‐based chemotherapy was included (Table **S1**)  Supporting Information  Click here for additional data file
Genes (8): NCF2, ITGB3, IGFBP3, PTGES, GSN, HOXC4, SULF2, PC

Column: MCO2-4-e257-s001.docx-5-Real-Time_Quantitative_Reverse_Transcription_PCR
Caption: a cohort of 60 patients who were treated with platinum‐based chemotherapy was included (Table **S1**)  Supporting Information  Click here for additional data file
Genes (10): ITGB3, PTGES, HOXC4, GAPDH, SULF2, PC, IGFBP3, FUBP1, NCF2, GSN
